Paper: PMC12749272
Source: Rummagene, which extracts columns of genes from supplementary tables. Genes are given as human symbols even where the study used another organism, and not in the table's order.

Column: 41598_2025_Article_30734.nxml-Table_3-Gene
Genes (6): ADORA1 GAK LRRK2 PINK1 PRKN TBK1

Column: 41598_2025_30734_MOESM2_ESM.xlsx-Variants-Gene_refGene
Genes (105): ABCA7 ABI3 ADAM10 ADORA1 AKT1 ALS2 ANG ANO3 APOE APP APTX ATM ATP13A2 ATP1A3 BIN1 BTNL2 CASS4 CD2AP CD33 CFAP410 CHCHD2 CHMP2B CLCN6 CLU CR1 CSF1R CTSC DCTN1 DNAJC6 DNMT1 EIF4G1 ELAVL1 EP300 EPHA1 EPHA4 FBXO7 FERMT2 FIG4 FUS GAK GBA1 GCH1 GIGYF2 GRN HNRNPA1 HTRA2 INPP5D ITM2B LMNB1 LRRK2 MAPT MARK2 MARK4 NECTIN2 NEFH NEK1 NME8 NOTCH3 OPTN PANK2 PARK7 PICALM PINK1 PLA2G6 PLCG2 POLG PRKN PRKRA PRNP PRRT2 PSEN1 PSEN2 PTK2B RAB29 RAB38 RIN3 SARM1 SCARB2 SETX SGTA SLC24A4 SNCA SOD1 SORL1 SPAST SQSTM1 SYNJ1 TBK1 TBP TH THAP1 TMEM106B TMEM230 TOMM40 TOR1A TREM2 TRIP4 TUBA4A TYROBP UNC13A VAPB VCP VPS13C VPS35 ZCWPW1
